Paper: PMC12460838 (part 5 of 6)
Source: Rummagene, which extracts columns of genes from supplementary tables. Genes are given as human symbols even where the study used another organism, and not in the table's order.

Column: 41467_2025_62419_MOESM17_ESM.xlsx-Supplementary_Data_15-Unnamed_1
Genes (1241): A4GALT, A4GNT, AAGAB, AAK1, AAMDC, AARSD1, ABCA1, ABCG5, ABCG8, ABHD10, ABHD17C, ABI2, ABO, ACAD10, ACAP1, ACER2, ACP2, ACSS2, ACTL10, ACTR10, ACYP1, ADAM15, ADAMTS13, ADAMTS7, ADAMTSL2, ADAMTSL4, ADAP1, ADM, AGAP5, AGO2, AGPAT4, AGPS, AHCY, AHSG, AIDA, AIF1, AKAP13, AKAP6, AKT3, ALDH2, AMIGO3, AMPD2, AMT, AMZ1, ANGPT1, ANGPTL4, ANKRD13B, ANKRD6, ANTKMT, ANXA4, ANXA9, AOC1, AOPEP, AP1M2, AP4B1, AP5B1, APEH, APOA2, APOA5, APOB, APOC1, APOE, APOL3, AQP11, ARFGAP2, ARHGAP1, ARHGAP10, ARHGAP15, ARHGAP26, ARHGAP27, ARHGAP42, ARHGEF12, ARHGEF26, ARHGEF28, ARID1A, ARID4A, ARL13B, ARL17B, ARL6IP4, ARLN, ARMC8, ARMH3, ARMS2, ARNT, ARVCF, AS3MT, ASAH1, ASH1L, ASZ1, ATF6B, ATG13, ATG4D, ATG9B, ATP1B1, ATP2B1, ATP5F1B, ATP5MC1, ATP5MK, ATP6V0A1, ATPAF2, ATXN1, ATXN2, ATXN7, ATXN7L2, AXL, B3GNT8, B4GALNT2, B9D2, BAIAP2L2, BAMBI, BAZ2A, BCAM, BCAP29, BCAR1, BCAS3, BCKDHA, BCL11A, BCL2, BCL2L15, BCL7C, BEST3, BET1L, BGLAP, BHLHE41, BICRA, BLTP3A, BLZF1, BMAL1, BMP1, BNIP1, BOLL, BORCS7, BRAP, BRD3, BRD8, BROX, BSN, BTBD16, BUD13, C12orf43, C19orf38, C1GALT1, C1QTNF4, C1S, C1orf122, C1orf167, C1orf185, C1orf54, C2, C20orf173, C2orf68, C2orf69, C3orf22, C5, C6orf163, C9orf43, CABIN1, CACFD1, CACNB2, CALCRL, CAMK2D, CAMK2G, CAMKV, CAMP, CAND2, CARF, CARM1, CARMIL1, CASQ2, CASTOR1, CASZ1, CATSPER2, CAV1, CAV2, CAVIN1, CAVIN4, CBX1, CCDC134, CCDC141, CCDC181, CCDC62, CCDC63, CCDC78, CCDC90B, CCDC92, CCDC97, CCHCR1, CCT2, CD19, CD248, CD93, CDC123, CDC23, CDC25A, CDC25C, CDH13, CDHR4, CDK12, CDK2AP1, CDK6, CDKN1A, CDKN2A, CDKN2B, CDKN2C, CDKN2D, CELF1, CELF3, CELSR2, CENPQ, CENPW, CEP250, CEP68, CEP70, CEP85L, CERS2, CETP, CFAP410, CFDP1, CFL2, CFTR, CGA, CHCHD1, CHD4, CHMP3, CHPT1, CHRNA3, CHRNA5, CHRNB4, CHST13, CHST6, CIART, CIMAP1A, CISD2, CKAP5, CKM, CKS1B, CLNS1A, CMIP, CMTM5, CNNM2, CNRIP1, COASY, COG5, COL4A1, COL4A2, COPS4, COPZ1, CORO6, CPEB4, CPLX4, CPNE1, CRACR2B, CREB5, CREBRF, CRHR1, CRIM1, CRK, CSNK1G3, CSTPP1, CTAGE1, CTF1, CTPS1, CTRB1, CTRB2, CTSH, CTSK, CTSS, CUL4A, CUX2, CWF19L2, CYB561D1, CYP17A1, CYP20A1, CYP26A1, CYP27C1, CYP46A1, CYP4V2, CYTH1, DAB2IP, DAG1, DAGLB, DBH, DCAF4, DCBLD1, DCHS2, DCLRE1B, DCST1, DCST2, DDB2, DEK, DENND1B, DGKZ, DHFR2, DHODH, DHX36, DHX38, DHX58, DLG2, DLST, DMAC2, DMPK, DMWD, DNAH10, DNM2, DNMT3A, DOCK9, DOK2, DOK3, DOT1L, DPF3, DPH1, DPT, DRC3, DRG2, DUS4L, DUSP13B, DXO, DYDC2, DYNLRB1, ECM1, EDEM2, EDNRA, EFNA4, EGR1, EHBP1, EHMT2, EIF2B2, EIF2S2, EIF5A, EIF6, ELAC1, ELL3, ELOVL3, EMILIN3, EML1, ENG, ENPEP, ENSA, EPHA3, EPOR, EPS15, ERAP2, ERBB2, ERBB4, ERCC3, ERGIC3, ERICH4, ERP29, ESR2, ESYT3, EVX2, EXOSC5, F10, F11, F12, F2, F2RL1, F2RL3, F5, F7, FABP2, FADS1, FADS2, FADS3, FAIM, FAM107B, FAM117B, FAM13B, FAM149A, FAM168A, FAM177B, FAM180B, FAM53C, FANCC, FBF1, FBN2, FBRSL1, FBXL19, FBXO32, FBXO46, FCER1G, FCF1, FCGR2A, FCHO1, FEN1, FER, FES, FEZ2, FGA, FGB, FGD5, FGD6, FGF17, FGF21, FGF5, FGG, FGL1, FHL3, FHL5, FIRRM, FKBP7, FKBPL, FLT1, FN1, FNDC3B, FOXA3, FOXC1, FOXC2, FOXL1, FOXP2, FOXQ1, FRMD4B, FRMD5, FTO, FURIN, FUT1, FUT2, GAB1, GALNT2, GALNT4, GBF1, GBGT1, GCK, GDF15, GDF5, GDPD5, GET4, GFI1B, GFPT1, GFRA3, GGCX, GGT7, GHDC, GID4, GIGYF2, GIP, GIPR, GIT1, GJA5, GJA8, GJB7, GLYR1, GMCL1, GMDS, GMPPB, GNA12, GNAI3, GNB4, GOLPH3L, GOPC, GP6, GPATCH3, GPN2, GPR146, GPR149, GPR155, GPR22, GPR61, GPR84, GPR87, GPS2, GPX1, GRB7, GRK5, GSDMA, GSDMB, GSS, GSTT2B, GTF2I, GTF2IRD2, GUCY1A1, GUCY1B1, GXYLT2, GYPC, H1-6, H2AC6, H2AX, H2BC4, H3-3B, H4C3, HAGHL, HAND2, HBP1, HCN4, HDGFL1, HEATR5B, HECTD4, HERC1, HGFAC, HHAT, HHIPL1, HHIPL2, HIC1, HIP1R, HIPK3, HIVEP2, HLA-A, HLA-B, HLA-C, HMBS, HMGA1, HMGCR, HNF1A, HNRNPA0, HNRNPA1, HNRNPUL1, HORMAD1, HOXD11, HOXD12, HOXD13, HP, HPR, HSD17B12, HSD17B6, HSD3B7, HSF2BP, HSF5, HSP90B1, HSPA4, HSPB9, HTRA1, HYOU1, ICA1L, IFIH1, IFT70B, IGF1R, IGF2BP1, IGF2R, IL25, IL6R, ILF3, ILRUN, INA, ING1, INKA1, INO80, INPP5B, INTS4, IP6K1, IPO9, IRAK1BP1, IREB2, ITCH, ITPR2, IWS1, IZUMO1, JCAD, JMJD1C, KALRN, KANK2, KANSL1, KAT2A, KAT5, KBTBD4, KCND3, KCNH2, KCNIP2, KCNJ13, KCNJ5, KCNK3, KCNK5, KCNN2, KCNN3, KDF1, KDM2B, KDM3A, KDM3B, KDM4B, KDM6B, KIAA0040, KIAA1755, KIF20A, KIF3C, KIFAP3, KLHL3, KLHL35, KLKB1, KMT5A, KNG1, KRI1, LAMP1, LAMTOR2, LAT, LCA5L, LDLR, LHX3, LIMS2, LIN54, LINGO4, LIPA, LIPC, LMOD1, LNPEP, LOX, LOXL1, LOXL4, LPA, LPAR5, LPIN3, LPL, LRCH1, LRMDA, LRP4, LRRC10, LRRC25, LRRC37A, LSP1, LYRM4, MAD2L1, MADD, MAFF, MAGI3, MAIP1, MAML3, MAMSTR, MAN2A2, MANEAL, MAP1LC3A, MAP1S, MAP3K11, MAP3K2, MAPKAPK5, MAPT, MARCHF2, MARK3, MARK4, MARS2, MAT2A, MBTD1, MCCD1, MCF2L, MCL1, MED1, MED18, MED22, MEF2D, METRN, METTL18, MEX3A, MEX3C, MFN1, MGAT3, MIA3, MICA, MIEN1, MKRN2, MLH3, MLLT10, MLX, MMP12, MMP24, MMP3, MOB4, MON1A, MORF4L1, MORN1, MPHOSPH9, MPO, MPST, MRAS, MRPL38, MRPS21, MRPS33, MSANTD4, MSL2, MSS51, MST1, MST1R, MSTO1, MTAP, MTCH2, MTCL1, MTHFD1, MTHFR, MTMR4, MTRFR, MTUS1, MTUS2, MXD1, MYBPC3, MYBPHL, MYH11, MYH6, MYH7, MYH7B, MYL2, MYMK, MYO15A, MYO18B, MYO1C, MYO1F, MYO7B, MYO9B, MYOCD, MYOG, MYOT, MYOZ1, MYOZ2, MYRF, NAA25, NAA38, NACA, NAGLU, NAT2, NAV1, NAV2, NBEA, NBEAL1, NCALD, NCK1, NCOA6, NCOR2, NDST2, NDUFA12, NDUFAF6, NDUFAF7, NDUFS3, NECTIN2, NEFH, NEK6, NEK9, NEO1, NEU1, NEURL1, NEURL4, NEUROD2, NEUROG3, NFATC2IP, NFE2, NFE2L1, NFKB2, NFS1, NICN1, NIPSNAP1, NKX2-5, NME2, NME5, NME7, NME9, NMS, NOA1, NOS3, NOTCH4, NPC1, NPM2, NPM3, NPPB, NR0B2, NR1H3, NR2C1, NR3C1, NRAP, NRBF2, NRP1, NSF, NSRP1, NSUN3, NT5C2, NT5DC2, NTAN1, NTMT2, NUCKS1, NUDC, NYNRIN, OASL, OBP2B, OGA, OGFOD2, OIT3, OR5AP2, OR5M1, OR5T1, OR8H1, OR8J1, OR8K1, OR8U1, OR8U3, ORAI3, ORMDL3, OSM, OVCA2, OVOL1, PACSIN1, PACSIN3, PAFAH1B1, PAPLN, PARP12, PBXIP1, PCCB, PCGF6, PCID2, PCM1, PCNX3, PCSK9, PDE1A, PDE3A, PDE4B, PDE5A, PDE8A, PDIA3, PDLIM7, PDS5B, PEAK1, PEX26, PGAP3, PGF, PGP, PGPEP1, PHACTR1, PHB1, PHETA1, PHIP, PHLDB2, PHTF1, PID1, PIGU, PIGV, PINX1, PIP5K1A, PITPNM2, PITX2, PITX3, PJVK, PKD1L3, PKD2L2, PLA2G6, PLCE1, PLCG1, PLCG2, PLCL1, PLCXD2, PLEK, PLEKHA3, PLEKHA7, PLEKHG4B, PLEKHM1, PLG, PLN, PLPP3, PLPPR2, PLRG1, PMF1, PMVK, PNMT, PNPLA3, POC1B, PODXL, POFUT4, POLE3, POU5F1, PPCS, PPFIA1, PPFIA4, PPIP5K1, PPP1R1B, PPP2R3A, PPP3CB, PPT2, PRAM1, PRDM16, PREX1, PRIM1, PRKD1, PRKD3, PRKRA, PROC, PROCR, PROS1, PROX2, PROZ, PRPF3, PRRC2A, PRRT1, PRRX1, PRSS53, PSD, PSEN1, PSMA3, PSMA5, PSMB7, PSMC3, PSMC3IP, PSMD4, PSORS1C1, PSORS1C2, PSRC1, PSTPIP1, PTGES3, PTGES3L, PTK2, PTK7, PTPMT1, PTPN11, PTPN22, PTPRJ, PYGO2, QPCTL, QSOX2, QTRT1, R3HCC1L, RAB11B, RAB1A, RAB23, RAB25, RAB38, RAB3IL1, RAB5C, RAC1, RAI1, RALGDS, RALY, RAPH1, RAPSN, RASIP1, RBM12, RBM25, RBM5, RBM6, RBPMS, RCOR1, RDH13, REEP2, REEP3, RELA, REST, RETREG3, REXO4, RFLNA, RGL3, RGS19, RHOA, RIIAD1, RILPL2, RIN1, RMC1, RNASEH2C, RNF11, RNF123, RNF144B, RNF181, RNF43, RORA, RORC, RPEL1, RPL6, RPL7A, RPLP0, RPRD2, RPRML, RPS3, RPS6KA1, RPS6KL1, RRAGA, RRP1B, RSBN1, RSF1, RSPH6A, RUNX1, RUSC1, S1PR5, SACK1C, SAMD4A, SAMD8, SARS1, SASH1, SBF2, SCAND1, SCARA5, SCARB1, SCGB1C1, SCGN, SCMH1, SCN10A, SCN5A, SCRN3, SCYL3, SDCCAG8, SEC24C, SELE, SELL, SELP, SEMA5A, SEPTIN4, SERPING1, SERPINH1, SERTAD4, SETD1A, SETDB1, SF3B1, SFN, SFTPB, SFTPC, SH2B3, SH3PXD2A, SHC1, SHE, SHISA4, SIK3, SIPA1, SIX5, SKI, SKIDA1, SLC17A3, SLC19A2, SLC20A2, SLC22A1, SLC22A2, SLC22A3, SLC25A44, SLC2A12, SLC2A6, SLC35A1, SLC35D4, SLC35F1, SLC35G2, SLC39A13, SLC44A2, SLC44A4, SLC6A4, SLC9B1, SLC9B2, SLCO4A1, SLFNL1, SMAD3, SMAD7, SMARCA4, SMG6, SMIM8, SNAP91, SNF8, SNORC, SNRNP27, SNRPC, SNRPD2, SNX11, SNX27, SOCS2, SORT1, SOX5, SOX7, SPAG4, SPATS2L, SPC24, SPI1, SPINT2, SPNS1, SPOCK1, SPON1, SPPL2C, SPPL3, SRCAP, SREBF1, SRR, SSH1, SSH2, SSPN, SSTR4, ST3GAL4, STAB1, STAB2, STAG1, STAT3, STH, STKLD1, STN1, STX19, STX1B, STX4, STXBP5, SUN1, SURF1, SURF2, SURF4, SURF6, SUSD2, SWAP70, SWSAP1, SYK, SYMPK, SYN3, SYNE2, SYNGR1, SYNPO2, SYNPO2L, TAB1, TACR2, TAF1A, TAF5, TAP2, TARS2, TBX20, TBX5, TC2N, TCF19, TCF21, TCTA, TDRKH, TEAD3, TENT5B, TENT5C, TERT, TFPI, TGFB1, TGFB2, THAP9, THBD, THBS2, THOC5, THRB, TIMM29, TIMP3, TLCD5, TMED1, TMED10, TMEM106B, TMEM116, TMEM150A, TMEM170A, TMEM258, TMEM265, TMEM40, TMEM91, TMOD4, TNFSF12, TNFSF13, TNS1, TNXB, TOM1L2, TOMM40, TOMM40L, TOP1, TP53INP2, TRAFD1, TRAIP, TRIM64C, TRIM65, TRNP1, TRPC4AP, TSPAN14, TSPAN15, TSPAN3, TST, TTBK1, TTC39A, TTLL6, TTN, TUBA8, TULP1, TWIST1, TXNL4B, TYW5, UBA7, UBC, UBE2D3, UBE2Z, UBN1, UFL1, UHRF1, UNC13D, UNK, UQCC1, UQCC5, UQCC6, UROC1, USP34, USP36, USP38, USP39, USP53, USP54, UST, UTP18, VAMP5, VAMP8, VANGL1, VAT1, VEGFA, VEZT, VKORC1, VPS11, VPS37B, VPS72, VWF, WAC, WBP2, WDR1, WDR12, WHR1, WIPF1, WIPI1, WNT2, WNT3, WNT8A, WT1, XCL1, XCL2, XIRP1, XPO1, XPO6, XPO7, XXYLT1, YIPF2, YLPM1, YRDC, YWHAE, YY1AP1, ZBTB12, ZBTB38, ZBTB4, ZBTB7B, ZC2HC1C, ZC3HC1, ZDHHC18, ZEB2, ZFAND3, ZFHX3, ZFP36L2, ZFPM1, ZFPM2, ZFYVE1, ZHX3, ZMYND12, ZNF292, ZNF385D, ZNF408, ZNF469, ZNF475, ZNF585B, ZNF589, ZNF607, ZNF629, ZNF646, ZNF652, ZNF664, ZNF668, ZNF827, ZNF831, ZPBP2, ZPR1, ZSWIM8, ZZEF1

Column: 41467_2025_62419_MOESM18_ESM.xlsx-Supplementary_Data_16-Unnamed_1
Genes (723): A4GALT, A4GNT, AAGAB, AAMDC, ABCA5, ABCB9, ABHD10, ABHD17C, ABO, ACP2, ACYP1, ADAM15, ADAMTS13, ADAMTS7, ADAMTSL4, ADH1B, AGAP5, AGER, AIDA, AKAP13, AKAP5, ALDH2, AMT, ANGPTL7, ANKRD42, ANXA4, ANXA9, AOPEP, AP1M2, APEH, AQP11, AREL1, ARHGAP1, ARHGAP10, ARHGAP15, ARHGAP24, ARHGAP27, ARHGAP42, ARHGEF26, ARL17A, ARL3, ARL6IP4, ARLN, ARNT, ARNT2, ARVCF, AS3MT, ASAH1, ATG4D, ATP1B1, ATP2A1, ATP2B1, ATP5MC1, ATXN7L2, BAG5, BCAM, BCAR1, BCKDHA, BCL7C, BECN1, BEST3, BET1L, BLMH, BLTP3A, BLZF1, BMP1, BNIPL, BRD3, BRD3OS, BRICD5, BSND, BTBD16, C12orf43, C1QTNF4, C1orf54, C1orf74, C2orf69, C3orf62, C4A, C4BPA, C5orf47, C6orf163, CABIN1, CACFD1, CALCRL, CAMK1D, CAMK2D, CAMP, CAMSAP2, CARD8, CARF, CARM1, CASQ2, CASTOR2, CATSPERB, CAV1, CAV2, CCDC181, CCDC62, CCDC71L, CCDC92, CCT2, CD28, CDC23, CDC25A, CDH13, CDHR4, CDK2AP1, CDK8, CDKN2A, CELSR2, CENPQ, CENPW, CEP68, CEP70, CEP85, CEP85L, CERS2, CFAP119, CFAP161, CFAP206, CFAP70, CFDP1, CFL2, CHCHD1, CHD3, CHMP3, CHP1, CHPT1, CHRNB1, CHST13, CISD2, CKB, CLCN6, CLIC1, CLNS1A, CNRIP1, COG5, CORO1C, CPEB4, CPSF7, CREBRF, CRHR1, CRIM1, CRLF3, CSTPP1, CTF1, CTSH, CTSK, CTSS, CTXND1, CWF19L2, CXCR4, CYP21A2, CYP4V2, CYTH1, DAG1, DAGLB, DCHS2, DCLRE1B, DCST1, DCST2, DDB2, DDT, DDTL, DDX56, DDX59, DEK, DENND5A, DHODH, DHX36, DHX58, DISP1, DLST, DMAC2, DMPK, DMRTA1, DMWD, DNAH10, DNM2, DPT, DST, DXO, ECM1, EDEM2, EDNRA, EFCAB5, EFEMP1, EFNA1, EFNA3, EHBP1L1, EHMT2, EIF2B2, EIF2S2, EIF6, ELAPOR1, ENPEP, ENSA, ENTREP3, EPHA3, ERAP2, ERBB2, ERCC3, ERICH4, ESR2, ESYT3, ETFA, EXOSC10, EXOSC5, F10, F11, F2, F2RL1, F5, FADS1, FADS2, FADS3, FAIM, FAM117B, FAM13B, FAM149A, FAM149B1, FAM177B, FAM43A, FBN2, FBXL19, FBXL22, FCGR2B, FCHO1, FDPS, FDX2, FEN1, FER, FES, FEZ2, FGD5, FGD6, FHL3, FHL5, FIGN, FIRRM, FKBP7, FLT1, FNDC1, FNDC3B, FOXF2, FOXP2, FRS2, FTCDNL1, FTL, FTO, FUBP1, FURIN, FUT1, FUT2, GALNT4, GBGT1, GDF5, GGCX, GGT7, GIT1, GJA1, GMCL1, GNA12, GNB4, GNGT2, GNLY, GOLPH3L, GP6, GPANK1, GPR146, GPR155, GPR17, GPR84, GRAMD1A, GRB7, GSDMB, GSS, GSTM1, GSTM4, GTF2I, GTF2IRD2, GTF2IRD2B, GUCY1A1, GUCY1B1, GXYLT2, HAGHL, HAPLN3, HAUS6, HECTD4, HFE, HHIPL1, HHIPL2, HLA-B, HLA-DQA1, HLA-DRB1, HMBS, HNRNPUL1, HORMAD1, HOXB2, HOXB7, HP, HPR, HSD17B6, HSD3B7, HSPA4, HSPB9, HTR2A, ICA1L, IFT70B, IKZF3, IL6R, ILRUN, INA, INKA1, INPP5B, IP6K2, IPO9, IRAK1BP1, IRS1, JCAD, JPH4, KANK2, KAT8, KCND3, KCNE2, KCNH4, KCNN3, KCTD14, KCTD18, KDM1B, KDM3B, KDM6B, KIAA0586, KIF3C, KIFAP3, KLC1, KLF12, KLHL35, KLKB1, KMT5A, LIMS2, LIPA, LIPC, LMAN1, LMOD1, LNPEP, LOXL4, LPA, LPL, LRAT, LRCH1, LRP1, LRP4, LRRC3, LRRC37A, LRRC37A2, LST1, LUC7L2, LY6G5B, LYLDT1, MAD2L1, MADD, MAGI3, MAIP1, MAMSTR, MAP1LC3A, MAP1S, MAP3K11, MAP3K2, MAP4, MAPKAPK5, MAPT, MARCHF2, MARK3, MAT2A, MCL1, MEF2D, METTL18, MEX3C, MFGE8, MFN1, MGAT3, MIA3, MICA, MIEF1, MIF, MKRN2, MLH3, MMP24OS, MORF4L1, MPDU1, MPHOSPH9, MRAS, MRPL35, MRPL38, MRPL9, MRPS16, MRPS21, MRPS6, MSL2, MST1R, MTAP, MTCH2, MTHFD1, MTHFD1L, MTHFR, MTMR11, MTOR, MTRFR, MUC1, MYBPC3, MYH7, MYH7B, MYO1F, MYOZ1, N4BP2L2, NAA25, NAA38, NACA, NAGLU, NBEAL1, NCF1, NCOA6, NDST2, NDUFB10, NECTIN2, NEK9, NEO1, NEURL1, NFATC2IP, NFS1, NFU1, NME2, NME7, NMT2, NOC3L, NOTCH4, NPC1, NR1H3, NR2C1, NRBF2, NSG2, NT5C2, NT5DC2, NTMT2, NTN5, NXT1, OBP2B, OGFOD2, OPRL1, ORMDL3, OSBP2, OSR1, PACSIN3, PAFAH1B1, PALMD, PARP12, PBX2, PBXIP1, PCCB, PCGF6, PCID2, PCM1, PCNX3, PCSK9, PDCD11, PDE5A, PDGFD, PDXK, PEMT, PFKFB4, PGAP3, PGF, PGP, PHACTR1, PHACTR4, PHLDB2, PHTF1, PIGU, PIGV, PITX3, PKD1L3, PLA2G6, PLAU, PLCE1, PLCXD2, PLEKHG3, PLEKHM1, PLN, PMF1, PNMT, POC1B, POFUT4, POLR3H, POM121C, PPFIA4, PPP1R1B, PPP3R1, PRAM1, PREX1, PRKAR1A, PRKAR2B, PRKCE, PRKD2, PRKD3, PRKRA, PROC, PROCR, PROSER2, PROX2, PROZ, PRRT1, PRRX1, PRSS53, PSMA4, PSMA5, PSMC3, PSMD4, PSRC1, PTPMT1, PTPRJ, QPCTL, RAB1A, RAB23, RAB30, RAB44, RAB5C, RAC1, RAI1, RALGDS, RASIP1, RBM5, RBM6, RCC1L, RDX, REEP2, RETREG3, REXO4, RFTN2, RGL3, RGS19, RGS3, RIIAD1, RIN1, RMC1, RNF114, RNF123, RNF144B, RNF181, RNF43, RNF5, RPS2, RPS6KL1, RRBP1, RRP1B, S1PR5, SATB2, SCAND1, SCARA5, SCARB1, SCMH1, SCN10A, SCRN2, SCYL3, SEC24C, SEC31A, SELE, SELL, SELP, SEMA3F, SEMA4A, SEMA5A, SERINC1, SETD1A, SETDB1, SF3A3, SF3B1, SFR1, SH3PXD2A, SHISA4, SIPA1, SLC12A2, SLC16A1, SLC20A2, SLC22A1, SLC22A3, SLC22A5, SLC25A26, SLC25A44, SLC26A4, SLC27A6, SLC2A12, SLC2A6, SLC35D4, SLC35F1, SLC37A4, SLC39A13, SLC44A2, SLC5A3, SLC71A2, SLK, SMARCA4, SMIM8, SMPDL3A, SNF8, SNRPC, SNRPD2, SNX27, SORT1, SPATS2L, SPON1, SPPL3, SREBF1, SSH2, SSPN, STAT3, STKLD1, STN1, STX1B, STX4, STXBP5, SURF1, SURF2, SURF6, SUSD2, SWAP70, SYNE2, SYNPO2L, SYPL2, TAB1, TAB2, TAF1A, TAGLN3, TARS2, TBX20, TC2N, TCEA2, TCF21, TCTA, TERF2IP, TFPI, THBS3, THOC5, THRB, TIMP3, TIPARP, TLCD5, TLR3, TMED4, TMEM106B, TMEM116, TMEM150A, TMEM170A, TMEM176A, TMEM258, TMEM94, TNFSF12, TNXB, TOM1L2, TP53INP2, TPMT, TRAF1, TRAFD1, TRIM65, TRPC4AP, TSPAN15, TSPAN3, TTC21A, TTLL6, TUBG2, TYW5, UBA7, UBE2D3, UBE2Z, UFL1, UNC119B, UQCC1, UQCC5, USP34, USP36, USP39, USP53, USP54, UTP11, UTP15, UTP18, VAMP5, VCL, VDAC2, VGLL2, VKORC1, VPS11, VPS37B, WBP2, WIPF1, WNT3, XCL2, XPO6, XXYLT1, YBX1, YLPM1, ZBTB25, ZBTB38, ZBTB7B, ZC2HC1C, ZCCHC14, ZDHHC18, ZEB2, ZFHX3, ZKSCAN1, ZNF10, ZNF292, ZNF408, ZNF589, ZNF646, ZNF652, ZNF664, ZNF668, ZNF827, ZNG1A, ZPR1, ZZEF1

Column: 41467_2025_62419_MOESM18_ESM.xlsx-Supplementary_Data_16-Unnamed_2
Genes (724): A4GALT, A4GNT, AAGAB, AAMDC, ABCA5, ABCB9, ABHD10, ABHD17C, ABO, ACP2, ACYP1, ADAM15, ADAMTS13, ADAMTS7, ADAMTSL4, ADH1B, AGAP5, AGER, AIDA, AKAP13, AKAP5, ALDH2, AMT, ANGPTL7, ANKRD42, ANXA4, ANXA9, AOPEP, AP1M2, APEH, AQP11, AREL1, ARHGAP1, ARHGAP10, ARHGAP15, ARHGAP24, ARHGAP27, ARHGAP42, ARHGEF26, ARL17A, ARL3, ARL6IP4, ARLN, ARNT, ARNT2, ARVCF, AS3MT, ASAH1, ATG4D, ATP1B1, ATP2A1, ATP2B1, ATP5MC1, ATXN7L2, BAG5, BCAM, BCAR1, BCKDHA, BCL7C, BECN1, BEST3, BET1L, BLMH, BLTP3A, BLZF1, BMP1, BNIPL, BRD3, BRD3OS, BRICD5, BSND, BTBD16, C12orf43, C1QTNF4, C1orf54, C1orf74, C2orf69, C3orf62, C4A, C4BPA, C5orf47, C6orf163, CABIN1, CACFD1, CALCRL, CAMK1D, CAMK2D, CAMP, CAMSAP2, CARD8, CARF, CARM1, CASQ2, CASTOR2, CATSPERB, CAV1, CAV2, CCDC181, CCDC62, CCDC71L, CCDC92, CCT2, CD28, CDC23, CDC25A, CDH13, CDHR4, CDK2AP1, CDK8, CDKN2A, CELSR2, CENPQ, CENPW, CEP68, CEP70, CEP85, CEP85L, CERS2, CFAP119, CFAP161, CFAP206, CFAP70, CFDP1, CFL2, CHCHD1, CHD3, CHMP3, CHP1, CHPT1, CHRNB1, CHST13, CISD2, CKB, CLCN6, CLIC1, CLNS1A, CNRIP1, COG5, CORO1C, CPEB4, CPSF7, CREBRF, CRHR1, CRIM1, CRLF3, CSTPP1, CTF1, CTSH, CTSK, CTSS, CTXND1, CWF19L2, CXCR4, CYP21A2, CYP4V2, CYTH1, DAG1, DAGLB, DCHS2, DCLRE1B, DCST1, DCST2, DDB2, DDT, DDTL, DDX56, DDX59, DEK, DENND5A, DHODH, DHX36, DHX58, DISP1, DLST, DMAC2, DMPK, DMRTA1, DMWD, DNAH10, DNM2, DPT, DST, DXO, ECM1, EDEM2, EDNRA, EFCAB5, EFEMP1, EFNA1, EFNA3, EHBP1L1, EHMT2, EIF2B2, EIF2S2, EIF6, ELAPOR1, ENPEP, ENSA, ENTREP3, EPHA3, ERAP2, ERBB2, ERCC3, ERICH4, ESR2, ESYT3, ETFA, EXOSC10, EXOSC5, F10, F11, F2, F2RL1, F5, FADS1, FADS2, FADS3, FAIM, FAM117B, FAM13B, FAM149A, FAM149B1, FAM177B, FAM43A, FBN2, FBXL19, FBXL22, FCGR2B, FCHO1, FDPS, FDX2, FEN1, FER, FES, FEZ2, FGD5, FGD6, FHL3, FHL5, FIGN, FIRRM, FKBP7, FLT1, FNDC1, FNDC3B, FOXF2, FOXP2, FRS2, FTCDNL1, FTL, FTO, FUBP1, FURIN, FUT1, FUT2, GALNT4, GBGT1, GDF5, GGCX, GGT7, GIT1, GJA1, GMCL1, GNA12, GNB4, GNGT2, GNLY, GOLPH3L, GP6, GPANK1, GPR146, GPR155, GPR17, GPR84, GRAMD1A, GRB7, GSDMB, GSS, GSTM1, GSTM4, GTF2I, GTF2IRD2, GTF2IRD2B, GUCY1A1, GUCY1B1, GXYLT2, HAGHL, HAPLN3, HAUS6, HECTD4, HFE, HHIPL1, HHIPL2, HLA-B, HLA-DQA1, HLA-DRB1, HMBS, HNRNPUL1, HORMAD1, HOXB2, HOXB7, HP, HPR, HSD17B6, HSD3B7, HSPA4, HSPB9, HTR2A, ICA1L, IFT70B, IKZF3, IL6R, ILRUN, INA, INKA1, INPP5B, IP6K2, IPO9, IRAK1BP1, IRS1, JCAD, JPH4, KANK2, KAT8, KCND3, KCNE2, KCNH4, KCNN3, KCTD14, KCTD18, KDM1B, KDM3B, KDM6B, KIAA0586, KIF3C, KIFAP3, KLC1, KLF12, KLHL35, KLKB1, KMT5A, LIMS2, LIPA, LIPC, LMAN1, LMOD1, LNPEP, LOXL4, LPA, LPL, LRAT, LRCH1, LRP1, LRP4, LRRC3, LRRC37A, LRRC37A2, LST1, LUC7L2, LY6G5B, LYLDT1, MAD2L1, MADD, MAGI3, MAIP1, MAMSTR, MAP1LC3A, MAP1S, MAP3K11, MAP3K2, MAP4, MAPKAPK5, MAPT, MARCHF2, MARK3, MAT2A, MCL1, MEF2D, METTL18, MEX3C, MFGE8, MFN1, MGAT3, MIA3, MICA, MIEF1, MIF, MKRN2, MLH3, MMP24OS, MORF4L1, MPDU1, MPHOSPH9, MRAS, MRPL35, MRPL38, MRPL9, MRPS16, MRPS21, MRPS6, MSL2, MST1R, MTAP, MTCH2, MTHFD1, MTHFD1L, MTHFR, MTMR11, MTOR, MTRFR, MUC1, MYBPC3, MYH7, MYH7B, MYO1F, MYOZ1, N4BP2L2, NAA25, NAA38, NACA, NAGLU, NBEAL1, NCF1, NCOA6, NDST2, NDUFB10, NECTIN2, NEK9, NEO1, NEURL1, NFATC2IP, NFS1, NFU1, NME2, NME7, NMT2, NOC3L, NOTCH4, NPC1, NR1H3, NR2C1, NRBF2, NSG2, NT5C2, NT5DC2, NTMT2, NTN5, NXT1, OBP2B, OGFOD2, OPRL1, ORMDL3, OSBP2, OSR1, PACSIN3, PAFAH1B1, PALMD, PARP12, PBX2, PBXIP1, PCCB, PCGF6, PCID2, PCM1, PCNX3, PCSK9, PDCD11, PDE5A, PDGFD, PDXK, PEMT, PFKFB4, PGAP3, PGF, PGP, PHACTR1, PHACTR4, PHLDB2, PHTF1, PIGU, PIGV, PITX3, PKD1L3, PLA2G6, PLAU, PLCE1, PLCXD2, PLEKHG3, PLEKHM1, PLN, PMF1, PNMT, POC1B, POFUT4, POLR3H, POM121C, PPFIA4, PPP1R1B, PPP3R1, PRAM1, PREX1, PRKAR1A, PRKAR2B, PRKCE, PRKD2, PRKD3, PRKRA, PROC, PROCR, PROSER2, PROX2, PROZ, PRRT1, PRRX1, PRSS53, PSMA4, PSMA5, PSMC3, PSMD4, PSRC1, PTPMT1, PTPRJ, QPCTL, RAB1A, RAB23, RAB30, RAB44, RAB5C, RAC1, RAI1, RALGDS, RASIP1, RBM5, RBM6, RCC1L, RDX, REEP2, RETREG3, REXO4, RFTN2, RGL3, RGS19, RGS3, RIIAD1, RIN1, RMC1, RNF114, RNF123, RNF144B, RNF181, RNF43, RNF5, RPS2, RPS6KL1, RRBP1, RRP1B, S1PR5, SATB2, SCAND1, SCARA5, SCARB1, SCMH1, SCN10A, SCRN2, SCYL3, SEC24C, SEC31A, SELE, SELL, SELP, SEMA3F, SEMA4A, SEMA5A, SERINC1, SETD1A, SETDB1, SF3A3, SF3B1, SFR1, SH3PXD2A, SHISA4, SIPA1, SLC12A2, SLC16A1, SLC20A2, SLC22A1, SLC22A3, SLC22A5, SLC25A26, SLC25A44, SLC26A4, SLC27A6, SLC2A12, SLC2A6, SLC35D4, SLC35F1, SLC37A4, SLC39A13, SLC44A2, SLC5A3, SLC71A2, SLK, SMARCA4, SMIM8, SMPDL3A, SNF8, SNRPC, SNRPD2, SNX27, SORT1, SPATS2L, SPON1, SPPL3, SREBF1, SSH2, SSPN, STAT3, STKLD1, STN1, STX1B, STX4, STXBP5, SURF1, SURF2, SURF6, SUSD2, SWAP70, SYNE2, SYNPO2L, SYPL2, TAB1, TAB2, TAF1A, TAGLN3, TARS2, TBC1D7, TBX20, TC2N, TCEA2, TCF21, TCTA, TERF2IP, TFPI, THBS3, THOC5, THRB, TIMP3, TIPARP, TLCD5, TLR3, TMED4, TMEM106B, TMEM116, TMEM150A, TMEM170A, TMEM176A, TMEM258, TMEM94, TNFSF12, TNXB, TOM1L2, TP53INP2, TPMT, TRAF1, TRAFD1, TRIM65, TRPC4AP, TSPAN15, TSPAN3, TTC21A, TTLL6, TUBG2, TYW5, UBA7, UBE2D3, UBE2Z, UFL1, UNC119B, UQCC1, UQCC5, USP34, USP36, USP39, USP53, USP54, UTP11, UTP15, UTP18, VAMP5, VCL, VDAC2, VGLL2, VKORC1, VPS11, VPS37B, WBP2, WIPF1, WNT3, XCL2, XPO6, XXYLT1, YBX1, YLPM1, ZBTB25, ZBTB38, ZBTB7B, ZC2HC1C, ZCCHC14, ZDHHC18, ZEB2, ZFHX3, ZKSCAN1, ZNF10, ZNF292, ZNF408, ZNF589, ZNF646, ZNF652, ZNF664, ZNF668, ZNF827, ZNG1A, ZPR1, ZZEF1

Column: 41467_2025_62419_MOESM27_ESM.xlsx-Supplementary_Data_25-Unnamed_2
Genes (57): AAMDC, ABO, ACYP1, ANGPTL4, ANGPTL7, APOA5, CELSR2, CFL2, COMT, DDT, DUSP13B, ECM1, EFEMP1, F11, F2, F2R, FABP2, FES, FGF5, FN1, GALNT2, GP6, GRK5, GSTT2B, HABP4, HGFAC, HTRA1, HYOU1, IL6R, LPA, LRIG1, LRP4, MIF, MMP12, NFE2, OGA, PCSK9, PDE5A, PGF, PLCG2, PLEK, PLEKHA1, PROC, PROCR, PROS1, PRSS53, SCARA5, SERPINE2, SH2B3, SPINK8, SWAP70, TFPI, TGFB2, TIMP2, TIMP3, TMEM106B, TNFSF12

Column: 41467_2025_62419_MOESM27_ESM.xlsx-Supplementary_Data_25-Unnamed_4
Genes (59): AAMDC, ABO, ACYP1, ANGPTL4, ANGPTL7, APOA5, CELSR2, CFL2, COMT, DDT, DUSP13B, ECM1, EFEMP1, F11, F2, F2R, FABP2, FES, FGF5, FN1, GALNT2, GP6, GRK5, GSTT2B, HABP4, HGFAC, HTRA1, HYOU1, IL6R, KNG1, LMOD1, LPA, LRIG1, LRP4, MIF, MMP12, NFE2, OGA, PCSK9, PDE5A, PGF, PLCG2, PLEK, PLEKHA1, PROC, PROCR, PROS1, PRSS53, SCARA5, SERPINE2, SH2B3, SPINK8, SWAP70, TFPI, TGFB2, TIMP2, TIMP3, TMEM106B, TNFSF12

Column: 41467_2025_62419_MOESM28_ESM.xlsx-Supplementary_Data_26-Supplementary_Data_25_Identification_of_druggable_targets_using_OpenTargets; 41467_2025_62419_MOESM28_ESM.xlsx-Supplementary_Data_26-Unnamed_1; 41467_2025_62419_MOESM44_ESM.xlsx-Figure_S12-Unnamed_2
Genes (14): DUSP13B, EFEMP1, F2, GP6, GSTT2B, IL6R, LRIG1, PCSK9, PDE5A, PROC, PROS1, SERPINE2, TIMP3, TNFSF12

Column: 41467_2025_62419_MOESM37_ESM.xlsx-Supplementary_Data_35-Unnamed_1
Genes (250): ABT1, ACACB, ACAD10, ADAMTS7, ADORA1, AIDA, ALDH2, ALKBH2, ANKRD13A, AP5B1, APOA5, APOB, APOC1, APOE, ARAP1, ARHGAP20, AS3MT, ATG16L2, ATP2A2, ATP2B1, ATXN2, B3GNT8, B9D2, BAK1, BCAR1, BCAS3, BCKDHA, BET1L, BORCS7, BRAP, BROX, BTN1A1, BTN2A1, BTN2A2, BTN3A1, BTN3A2, BTN3A3, BUD13, C12orf76, CARMIL1, CAV1, CAV2, CCDC63, CD109, CDKN2A, CDKN2B, CEP68, CFAP161, CFDP1, CHRNB4, CHST6, CIMAP1A, CNNM2, COL4A1, COL4A2, CTSH, CUX2, CYP17A1, CYP46A1, CYSTM1, DAXX, DMAC2, DTX1, EDNRA, EHBP1L1, ERICH4, ERP29, EXOSC5, FAM177B, FAM194C, FAM222A, FAM89B, FCHSD2, FDX1, FES, FGD5, FGD6, FLT1, FOXN4, FURIN, GGCX, GIT2, GLTP, GPX5, GPX6, GUCY1A1, GUCY1B1, H1-1, H1-2, H1-3, H1-4, H1-5, H1-6, H2AC1, H2AC11, H2AC13, H2AC6, H2AC7, H2BC1, H2BC11, H2BC12, H2BC13, H2BC15, H2BC4, H2BC5, H3C12, H3C4, H4C3, H4C8, HAND2, HBEGF, HDAC9, HECTD4, HFE, HHIPL1, HHIPL2, HS1BP3, HSD17B8, IFT81, IGFBP7, IL6R, INA, IP6K3, ITPR3, KAT5, KCND3, KCNK7, KCTD10, KIFC1, KLF2, LDLR, LEMD2, LIPA, LPA, MAN2A2, MAP3K11, MAPKAPK5, MAT2A, MIA3, MLN, MMAB, MORF4L1, MVK, MYL2, MYO1H, MYOG, NAA25, NDUFA12, NEBL, NECTIN2, NEURL1, NFIA, NKAPL, NOA1, NR2C1, NT5C2, OAS1, OAS2, OAS3, OR2B2, OR2B6, OR2J2, PCGF6, PCNX3, PDGFD, PFDN1, PGBD1, PHACTR1, PHETA1, PHF1, PID1, PITX2, POLR2B, POM121L2, PPFIA4, PPM1D, PRRX1, PRSS16, PSMD13, PTPN11, RAB1A, RASGRF1, RELA, REST, RIC8A, RING1, RNASEH2C, RNF181, RPH3A, RPL6, RXRB, SCAND3, SCGB1C1, SCGN, SH2B3, SH3PXD2A, SIPA1, SIRT3, SLC17A1, SLC17A2, SLC17A3, SLC17A4, SLC1A4, SLC39A7, SMUG1, SPC24, STARD10, STN1, SYK, SYNGAP1, TAF1A, TAPBP, TBX5, TCF21, TCHP, TGFB1, TMEM116, TMEM150A, TMEM170A, TMEM91, TOMM40, TRAFD1, TRIM27, TRIM38, TRPV4, TWIST1, UBE3B, UQCC2, USP30, VAMP5, VAMP8, VEZT, WBP1L, YBX3, ZBTB22, ZFHX3, ZKSCAN3, ZKSCAN4, ZKSCAN8, ZNF165, ZNF184, ZNF322, ZNF391, ZNRD2, ZPR1, ZSCAN12, ZSCAN16, ZSCAN23, ZSCAN31, ZSCAN9

Column: 41467_2025_62419_MOESM37_ESM.xlsx-Supplementary_Data_35-Unnamed_2
Genes (251): ABT1, ACACB, ACAD10, ADAMTS7, ADORA1, AIDA, ALDH2, ALKBH2, ANKRD13A, AP5B1, APOA5, APOB, APOC1, APOE, ARAP1, ARHGAP20, AS3MT, ATG16L2, ATP2A2, ATP2B1, ATXN2, B3GNT8, B9D2, BAK1, BCAR1, BCAS3, BCKDHA, BET1L, BORCS7, BRAP, BROX, BTN1A1, BTN2A1, BTN2A2, BTN3A1, BTN3A2, BTN3A3, BUD13, C12orf76, CARMIL1, CAV1, CAV2, CCDC63, CD109, CDKN2A, CDKN2B, CEP68, CFAP161, CFDP1, CHRNB4, CHST6, CIMAP1A, CNNM2, COL4A1, COL4A2, CTSH, CUX2, CYP17A1, CYP46A1, CYSTM1, DAXX, DMAC2, DTX1, EDNRA, EHBP1L1, ERICH4, ERP29, EXOSC5, FAM177B, FAM194C, FAM222A, FAM89B, FCHSD2, FDX1, FES, FGD5, FGD6, FLT1, FOXN4, FURIN, GGCX, GIT2, GLTP, GPX5, GPX6, GUCY1A1, GUCY1B1, H1-1, H1-2, H1-3, H1-4, H1-5, H1-6, H2AC1, H2AC11, H2AC13, H2AC6, H2AC7, H2BC1, H2BC11, H2BC12, H2BC13, H2BC15, H2BC4, H2BC5, H3C12, H3C4, H4C2, H4C3, H4C8, HAND2, HBEGF, HDAC9, HECTD4, HFE, HHIPL1, HHIPL2, HS1BP3, HSD17B8, IFT81, IGFBP7, IL6R, INA, IP6K3, ITPR3, KAT5, KCND3, KCNK7, KCTD10, KIFC1, KLF2, LDLR, LEMD2, LIPA, LPA, MAN2A2, MAP3K11, MAPKAPK5, MAT2A, MIA3, MLN, MMAB, MORF4L1, MVK, MYL2, MYO1H, MYOG, NAA25, NDUFA12, NEBL, NECTIN2, NEURL1, NFIA, NKAPL, NOA1, NR2C1, NT5C2, OAS1, OAS2, OAS3, OR2B2, OR2B6, OR2J2, PCGF6, PCNX3, PDGFD, PFDN1, PGBD1, PHACTR1, PHETA1, PHF1, PID1, PITX2, POLR2B, POM121L2, PPFIA4, PPM1D, PRRX1, PRSS16, PSMD13, PTPN11, RAB1A, RASGRF1, RELA, REST, RIC8A, RING1, RNASEH2C, RNF181, RPH3A, RPL6, RXRB, SCAND3, SCGB1C1, SCGN, SH2B3, SH3PXD2A, SIPA1, SIRT3, SLC17A1, SLC17A2, SLC17A3, SLC17A4, SLC1A4, SLC39A7, SMUG1, SPC24, STARD10, STN1, SYK, SYNGAP1, TAF1A, TAPBP, TBX5, TCF21, TCHP, TGFB1, TMEM116, TMEM150A, TMEM170A, TMEM91, TOMM40, TRAFD1, TRIM27, TRIM38, TRPV4, TWIST1, UBE3B, UQCC2, USP30, VAMP5, VAMP8, VEZT, WBP1L, YBX3, ZBTB22, ZFHX3, ZKSCAN3, ZKSCAN4, ZKSCAN8, ZNF165, ZNF184, ZNF322, ZNF391, ZNRD2, ZPR1, ZSCAN12, ZSCAN16, ZSCAN23, ZSCAN31, ZSCAN9

Column: 41467_2025_62419_MOESM37_ESM.xlsx-Supplementary_Data_35-Unnamed_9
Genes (252): ABT1, ACACB, ACAD10, ADAMTS7, ADORA1, AIDA, ALDH2, ALKBH2, ANKRD13A, AP5B1, APOA5, APOB, APOC1, APOE, ARAP1, ARHGAP20, AS3MT, ATG16L2, ATP2A2, ATP2B1, ATXN2, B3GNT8, B9D2, BAK1, BCAR1, BCAS3, BCKDHA, BET1L, BORCS7, BRAP, BROX, BTN1A1, BTN2A1, BTN2A2, BTN3A1, BTN3A2, BTN3A3, BUD13, C12orf76, CARMIL1, CAV1, CAV2, CCDC63, CD109, CDKN2A, CDKN2B, CEP68, CFAP161, CFDP1, CHRNB4, CHST6, CIMAP1A, CNNM2, COL4A1, COL4A2, CTSH, CUX2, CYP17A1, CYP46A1, CYSTM1, DAXX, DMAC2, DTX1, EDNRA, EHBP1L1, ERICH4, ERP29, EXOSC5, FAM177B, FAM194C, FAM222A, FAM89B, FCHSD2, FDX1, FES, FGD5, FGD6, FLT1, FNDC3A, FOXN4, FURIN, GGCX, GIT2, GLTP, GPX5, GPX6, GUCY1A1, GUCY1B1, H1-1, H1-2, H1-3, H1-4, H1-5, H1-6, H2AC1, H2AC11, H2AC13, H2AC6, H2AC7, H2BC1, H2BC11, H2BC12, H2BC13, H2BC15, H2BC4, H2BC5, H3C12, H3C4, H4C2, H4C3, H4C8, HAND2, HBEGF, HDAC9, HECTD4, HFE, HHIPL1, HHIPL2, HS1BP3, HSD17B8, IFT81, IGFBP7, IL6R, INA, IP6K3, ITPR3, KAT5, KCND3, KCNK7, KCTD10, KIFC1, KLF2, LDLR, LEMD2, LIPA, LPA, MAN2A2, MAP3K11, MAPKAPK5, MAT2A, MIA3, MLN, MMAB, MORF4L1, MVK, MYL2, MYO1H, MYOG, NAA25, NDUFA12, NEBL, NECTIN2, NEURL1, NFIA, NKAPL, NOA1, NR2C1, NT5C2, OAS1, OAS2, OAS3, OR2B2, OR2B6, OR2J2, PCGF6, PCNX3, PDGFD, PFDN1, PGBD1, PHACTR1, PHETA1, PHF1, PID1, PITX2, POLR2B, POM121L2, PPFIA4, PPM1D, PRRX1, PRSS16, PSMD13, PTPN11, RAB1A, RASGRF1, RELA, REST, RIC8A, RING1, RNASEH2C, RNF181, RPH3A, RPL6, RXRB, SCAND3, SCGB1C1, SCGN, SH2B3, SH3PXD2A, SIPA1, SIRT3, SLC17A1, SLC17A2, SLC17A3, SLC17A4, SLC1A4, SLC39A7, SMUG1, SPC24, STARD10, STN1, SYK, SYNGAP1, TAF1A, TAPBP, TBX5, TCF21, TCHP, TGFB1, TMEM116, TMEM150A, TMEM170A, TMEM91, TOMM40, TRAFD1, TRIM27, TRIM38, TRPV4, TWIST1, UBE3B, UQCC2, USP30, VAMP5, VAMP8, VEZT, WBP1L, YBX3, ZBTB22, ZFHX3, ZKSCAN3, ZKSCAN4, ZKSCAN8, ZNF165, ZNF184, ZNF322, ZNF391, ZNRD2, ZPR1, ZSCAN12, ZSCAN16, ZSCAN23, ZSCAN31, ZSCAN9
